Source: Rummagene, which extracts columns of genes from supplementary tables. Genes are given as human symbols even where the study used another organism, and not in the table's order.

Genes (26): RNF144B COL8A1 ZNF618 PTPRB MEF2C SYNE1 MAGI1 USP15 CDH7 CNTN4 VCAN TNFSF11 WNK2 ADAMTSL3 CAMK4 CTDSPL TLE1 SAMD12 PREX1 UGT2A3 TMEM144 ARHGAP24 GPATCH2L VPS37A OPN5 TAF1A
Column: 1471-2350-8-S1-S3.nxml--Unnamed_7
Caption: renin-angiotensin-aldosterone pathway genes were analyzed for association with the BP and tonometry phenotypes (Table **5**)  Results for Pre-Specified Candidate GenesDiastolic blood pressureACEAGTAGTR1CYP11B2NR3C2RENSystolic blood pressureArterial stiffness

Genes (13): ARHGAP31 GPATCH2L ABCA10 MEF2C UGT2A3 LOXL2 CAMK4 DCK TTC12 XRCC4 TMEM144 OPN5 SYNE1
Column: 1471-2350-8-S1-S3.nxml--Gene

Genes (6): ACE REN NR3C2 AGTR1 AGT CYP11B2
Column: 1471-2350-8-S1-S3.nxml--Candidate_gene

Paper: PMC1995621
